Paper: PMC13752259 (part 2 of 8)
Gene lists read by software from the paper's tables and supplementary files (Rummagene). Names were converted to human gene symbols, whatever the organism studied; row order is not kept.

Column: 41467_2026_75751_MOESM3_ESM.xlsx-ExN-3-Gene
Genes (1904): AASDHPPT, ABAT, ABCA6, ABCC4, ABCC5, ABHD12, ABHD6, ABHD8, ABLIM1, ABLIM2, ABLIM3, ABR, ACACA, ACADL, ACADM, ACBD5, ACKR3, ACO2, ACOT7, ACSL3, ACSL4, ACSL6, ACTL6B, ACVR1, ACVR2A, ACVR2B, ADAM23, ADAMTS3, ADAMTS4, ADCK5, ADCY1, ADCY2, ADCY3, ADCY5, ADCY8, ADCYAP1, ADCYAP1R1, ADGRB1, ADGRB3, ADGRG1, ADGRL1, ADGRL2, ADGRL3, ADGRV1, ADM5, ADRA2A, ADSL, AFAP1, AFF3, AGAP1, AGAP2, AGK, AGRN, AGTPBP1, AHNAK2, AJAP1, AJM1, AK5, AKAP12, AKAP13, AKAP6, AKAP7, AKAP9, AKIRIN1, AKT3, ALCAM, ALDH9A1, ALKAL2, AMACR, AMPD2, AMPH, AMT, ANK1, ANK2, ANK3, ANKDD1A, ANKFY1, ANKMY1, ANKRD34A, ANKRD37, ANKRD44, ANKRD46, ANKRD50, ANKS3, ANLN, ANO5, AP1S1, AP1S2, AP1S3, AP2A1, AP2A2, AP3B2, AP4M1, AP4S1, APAF1, APBB2, APC2, APLP1, APMAP, ARAP1, ARB2A, ARF3, ARFGEF3, ARG2, ARGLU1, ARHGAP20, ARHGAP28, ARHGAP31, ARHGAP33, ARHGAP39, ARHGAP44, ARHGEF10, ARHGEF12, ARHGEF3, ARID1B, ARID4A, ARID5A, ARID5B, ARIH1, ARL4A, ARL6, ARL6IP1, ARL8A, ARPP21, ARRDC4, ARSB, ARSG, AS3MT, ASAH1, ASCL1, ASIC2, ASPHD1, ASPHD2, ASPRV1, ASXL3, ATAT1, ATF6, ATG7, ATP11A, ATP13A2, ATP1A3, ATP1B1, ATP2B1, ATP2B4, ATP5IF1, ATP5MK, ATP6AP1, ATP6AP2, ATP6V0A1, ATP6V0B, ATP6V0C, ATP6V0D1, ATP6V0E2, ATP6V1A, ATP6V1H, ATP8A1, ATP8A2, ATP9A, ATRN, ATRNL1, ATXN3, ATXN7L1, AUTS2, AVIL, AZIN1, AZIN2, B3GALNT1, B3GALT1, B3GALT2, B3GALT6, B3GNT4, B4GALNT4, B4GALT6, B4GAT1, B9D1, BACE1, BAHCC1, BAIAP2L1, BAP1, BBLN, BCAT1, BCHE, BCL11A, BCL11B, BCL2, BCL6, BDNF, BEX5, BICDL1, BIRC2, BIRC5, BLCAP, BLOC1S1, BMAL2, BMERB1, BOC, BOK, BRD1, BRD4, BRINP1, BRINP3, BRSK1, BSG, BTBD1, BTBD3, BTBD8, BTBD9, BTD, BTG1, BTG2, BTG3, BTRC, C11orf87, C12orf57, C15orf61, C1GALT1C1, C1QL1, C1RL, C1orf115, C1orf21, C1orf216, C1orf226, C1orf94, C2CD2L, C2CD5, C2orf72, C2orf80, C3orf70, C6orf141, C7orf25, C8orf34, CA11, CABIN1, CABP1, CACNA1B, CACNA1C, CACNA1D, CACNA1E, CACNA2D1, CACNB2, CACNB3, CACNG2, CACNG3, CACNG7, CADM1, CADM2, CADM3, CALB2, CALM3, CALN1, CALY, CAMK1, CAMK2A, CAMK2B, CAMK2D, CAMK2N1, CAMK2N2, CAMKK2, CAMSAP1, CAMSAP3, CARD10, CARF, CARM1, CBLB, CBLN1, CCBE1, CCDC149, CCDC169, CCDC171, CCDC184, CCDC186, CCDC3, CCDC6, CCDC7, CCDC85A, CCDC88A, CCDC88C, CCND2, CCNJ, CCNYL1, CD200, CD83, CDC123, CDC25B, CDC42BPB, CDH11, CDH12, CDH13, CDH2, CDH3, CDH7, CDH8, CDHR3, CDK1, CDK14, CDK17, CDK19, CDK20, CDK3, CDK5, CDK5R2, CDK6, CDKL2, CDKN2D, CDON, CELF2, CELF4, CELF5, CEMIP2, CEND1, CENPP, CENPS, CEP126, CEP135, CEP170B, CEP19, CEP290, CEP68, CERS5, CFAP298, CFAP36, CFAP96, CGGBP1, CHCHD2, CHCHD5, CHD5, CHD7, CHGB, CHMP2B, CHRDL1, CHRM1, CHST1, CHST11, CHST8, CITED2, CKAP2, CKAP5, CKS2, CLCF1, CLCN6, CLIP1, CLIP2, CLSTN1, CLSTN2, CLSTN3, CLTB, CLUL1, CMAS, CMIP, CNBP, CNDP2, CNN3, CNRIP1, CNTN1, CNTN2, CNTNAP2, CNTNAP4, COL6A2, COL7A1, COL9A2, COL9A3, COLGALT2, COMT, COQ10A, COQ7, CORO1A, CORO1B, CORO2B, COX11, COX18, COX20, COX6A1, CPEB2, CPLX2, CPNE1, CPNE6, CPNE7, CRABP1, CRCP, CREB5, CREG2, CRIM1, CRIP2, CRISPLD1, CRMP1, CRTAP, CRYAB, CRYM, CSMD1, CSMD2, CSMD3, CSPG5, CSRP1, CST3, CTC1, CTNNA1, CTNNA2, CTPS2, CTSL, CUX1, CXCR4, CXXC5, CYBC1, CYP20A1, CYP2R1, CYP4X1, CYRIA, CYTH1, DAAM1, DAB1, DAB2IP, DACT1, DAPK1, DCAF17, DCAF6, DCBLD1, DCLK2, DCLK3, DCP1B, DCTN1, DCUN1D4, DCUN1D5, DCX, DDAH2, DDIT4, DDR1, DDT, DDX49, DDX55, DDX59, DEAF1, DECR1, DEGS2, DENND11, DEPP1, DEPTOR, DERL1, DGKB, DGKD, DGKH, DGKI, DGKZ, DGLUCY, DHCR24, DHCR7, DIRAS2, DISP3, DLG1, DLG2, DLG3, DLGAP2, DLGAP3, DMPK, DMTN, DMWD, DNAAF11, DNAAF9, DNAH10, DNAJA4, DNAJC12, DNAJC15, DNAJC3, DNAJC5, DNAJC6, DNER, DNM3, DOC2A, DOC2B, DOCK3, DOCK9, DOK5, DOK6, DPCD, DPF1, DPF3, DPH3, DPP10, DPP6, DPP7, DPY19L1, DPYD, DPYSL2, DPYSL5, DRAXIN, DRC4, DRC9, DRP2, DSCC1, DSEL, DTNA, DTNB, DTNBP1, DTX4, DTYMK, DUSP14, DUSP16, DUSP18, DUSP22, DUSP23, DUSP26, DUSP6, DUSP9, DYNC1I1, DYNC2H1, DYNLL1, DYNLL2, DYNLT2B, DYRK1A, ECE2, ECI2, EDEM3, EEA1, EEIG2, EFHD1, EFNA2, EFNA3, EFNB2, EFNB3, EFS, EGLN1, EGR1, EGR2, EGR3, EHD1, EIF3B, EIF3H, ELAPOR1, ELAVL3, ELFN1, ELMO1, ELOVL2, EMC10, EML1, EMX2, ENC1, ENHO, ENO1, ENO2, ENOPH1, ENTPD4, ENTPD6, EOGT, EOMES, EPB41L1, EPB41L3, EPB41L4B, EPDR1, EPHA10, EPHA4, EPHA6, EPHA7, EPHB4, EPHX1, EPS8, ERBIN, ERC2, ERG28, ERO1A, ETFB, ETV1, ETV3, EVI5L, EXT1, EXT2, EZR, F11R, FAAH, FABP3, FABP5, FAIM2, FAM107A, FAM110B, FAM120AOS, FAM124A, FAM151B, FAM162A, FAM163B, FAM169A, FAM171A2, FAM174B, FAM20B, FAM217B, FAM227A, FAM241A, FAM3C, FAM50A, FAM8A1, FAM91A1, FANCF, FARP1, FAT1, FAT3, FAT4, FAXC, FBLN2, FBXL16, FBXL17, FBXL19, FBXL2, FBXO17, FBXO31, FBXO41, FBXO44, FBXO9, FBXW11, FBXW4, FEZ1, FEZF2, FGD3, FGD6, FGF11, FGF12, FGF13, FGF14, FGFR1OP2, FGFR2, FHIP1B, FIBP, FIGN, FILIP1, FJX1, FLRT1, FLRT2, FLRT3, FMN2, FMNL1, FN3KRP, FNDC3B, FNDC5, FOS, FOSB, FOSL2, FOXN2, FOXO1, FOXO6, FOXP4, FOXQ1, FREM2, FRMD3, FRRS1L, FRY, FSCN1, FURIN, FUS, FUT8, FUT9, FXYD7, FYRD1, FZD4, FZR1, GABBR1, GABBR2, GABRA1, GABRA3, GABRA5, GABRB2, GABRB3, GABRG2, GABRG3, GADD45G, GAL3ST4, GALC, GALK2, GALNT13, GALNT17, GALT, GAP43, GARNL3, GAS7, GATM, GCC1, GCNT1, GCNT2, GDAP1, GDE1, GDPD1, GDPD5, GEMIN6, GFRA1, GFRA2, GIT1, GKAP1, GLCE, GLI2, GLI3, GLUL, GMPPA, GMPS, GNAL, GNAO1, GNAQ, GNAZ, GNB5, GNG12, GNG2, GNMT, GNPTAB, GNPTG, GOLGA7B, GOLM2, GOLPH3, GOSR2, GOT1, GP1BB, GPALPP1, GPC2, GPHN, GPI, GPR107, GPR12, GPR153, GPR158, GPR173, GPR27, GPR85, GPRASP1, GPRIN1, GPRIN3, GRAMD1B, GRAMD1C, GREM2, GRIA2, GRID1, GRIK2, GRIK5, GRIN1, GRIN2A, GRIN2B, GRIP2, GRM3, GRM5, GSDME, GSE1, GSK3A, GTPBP6, GUCY1A2, GUCY1B1, GUK1, GVQW3, H1-0, H1-3, H1-5, H2BC9, H6PD, HACD2, HAS2, HCN1, HCN3, HDAC9, HDHD3, HEBP1, HECTD2, HECW1, HEG1, HENMT1, HES6, HEXIM1, HEY1, HGF, HILPDA, HIP1R, HK2, HMGCLL1, HMGCR, HMGCS1, HOMER1, HOOK1, HPCAL4, HS6ST1, HS6ST3, HSDL1, HSP90AB1, HSPA1B, HSPB1, HSPH1, HTR2A, HUNK, HYCC1, IARS1, ICA1, ID4, IDH1, IDH3B, IDS, IER2, IER3, IER5, IFI27L2, IFI44, IFI6, IFRD1, IFT80, IGFBP2, IGFBP4, IGFBP5, IGSF9B, IL13RA2, ILDR2, INA, ING1, INHBB, INIP, INPP1, INPP4A, INPP5A, INSM1, INTS6L, IPO5, IQCE, IQCJ, IQSEC1, IRF6, IRGQ, IRS1, ISG15, ISOC1, ITFG1, ITGA9, ITGB1, ITGB1BP1, ITGB8, ITM2B, ITPK1, IVD, JADE1, JAG1, JAG2, JAK1, JAK2, JAKMIP2, JAKMIP3, JPH1, JPH3, JUN, JUNB, KALRN, KANK3, KANSL1L, KAT14, KAZN, KCNA4, KCNC2, KCND2, KCNF1, KCNG1, KCNG3, KCNH7, KCNH8, KCNJ3, KCNK1, KCNK12, KCNK2, KCNQ3, KCNQ5, KCNS2, KCNT1, KCNV1, KCTD12, KCTD16, KCTD20, KCTD6, KHDRBS2, KHDRBS3, KIAA0319, KIAA0825, KIAA0930, KIAA1549, KIAA1549L, KIAA1958, KIDINS220, KIF12, KIF1A, KIF1B, KIF21B, KIF26A, KIF2A, KIF3B, KIF3C, KIF5A, KIF5C, KIFAP3, KIFC2, KIFC3, KIRREL1, KIRREL3, KIT, KLC1, KLF12, KLF6, KLF9, KLHL1, KLHL13, KLHL2, KLHL23, KLHL35, KLHL42, KNDC1, KPNA4, KRT10, KSR2, KTN1, L1CAM, L3MBTL1, LAMA1, LAMTOR5, LANCL1, LANCL2, LARGE1, LARP1, LATS2, LETM2, LHFPL3, LHFPL6, LHX9, LIMCH1, LIMK2, LIN7C, LINGO1, LINGO2, LINGO3, LMO3, LMO4, LMO7, LMTK2, LMTK3, LONRF2, LPCAT1, LPIN2, LRAT, LRFN5, LRP1, LRP8, LRRC28, LRRC4, LRRC4C, LRRIQ1, LRRN3, LRRTM1, LRRTM3, LRRTM4, LRTM2, LSAMP, LSM11, LSM6, LTBP3, LTBP4, LUZP2, LY6G6C, LY6H, LYPD1, LYST, LZTFL1, MACROD2, MAGED2, MAGI1, MAMLD1, MAN1A2, MAN2A2, MAN2B2, MAP1B, MAP2, MAP4, MAP6, MAP7D2, MAPK10, MAPK4, MAPK8IP2, MAPKBP1, MAPRE2, MAPT, MARCHF1, MARCHF6, MARCKS, MARK1, MARK2, MAT2B, MATCAP1, MATCAP2, MBOAT2, MBOAT7, MCTS1, MDGA2, MDK, MDM4, ME3, MEAK7, MED11, MED13L, MEF2C, MEST, METRNL, MFAP2, MFHAS1, MFSD1, MFSD11, MFSD2A, MGA, MGAT3, MGAT4A, MGST1, MICAL3, MICALL2, MICU3, MID1, MID1IP1, MIDEAS, MIF, MIMS1, MIMS2, MINK1, MLYCD, MMD, MMP15, MMP17, MMS19, MN1, MORF4L2, MPC1, MPDZ, MPHOSPH6, MPPED1, MPPED2, MPV17L, MRAS, MSL1, MSN, MST1, MT-ND2, MT3, MTA3, MTCL3, MTHFD1L, MTIF3, MTMR7, MTPN, MTRFR, MTSS1, MTSS2, MTUS1, MVP, MYCL, MYNN, MYO15B, MYO16, MYO5A, MYO5B, MYRIP, NAGK, NAP1L2, NAP1L3, NAP1L4, NAPB, NAV3, NAXE, NBEA, NCALD, NCAM1, NCAM2, NCAPD2, NCAPH2, NCDN, NCKAP5, NCOA2, NCOA6, NCOR2, NCR3LG1, NDFIP1, NDN, NDRG1, NDRG4, NDST3, NDUFA5, NDUFB9, NDUFC2, NDUFS4, NEBL, NECAB2, NECTIN1, NECTIN2, NECTIN3, NEFL, NEFM, NEGR1, NELL1, NELL2, NEURL1, NEUROD4, NEUROG2, NFIA, NFIB, NFIC, NFIX, NFU1, NFYA, NFYC, NGEF, NGFR, NGLY1, NHLH1, NHS, NICN1, NIN, NIPAL3, NIPSNAP2, NKIRAS1, NKIRAS2, NKRF, NLGN3, NLN, NMNAT2, NMNAT3, NNAT, NOL4, NPAS3, NPAS4, NPHP3, NPR3, NPRL3, NPTN, NPTXR, NPY1R, NR2F1, NR2F2, NR3C2, NR4A3, NRCAM, NRG3, NRIP1, NRIP3, NRN1, NRP1, NRP2, NRSN1, NRXN1, NRXN2, NRXN3, NSF, NSG1, NSG2, NSMF, NT5DC3, NTF3, NTM, NTPCR, NTRK2, NTRK3, NTSR1, NUAK1, NUCB2, NUDCD1, NUDCD3, NUDT10, NUDT3, NUFIP2, NUMA1, NUSAP1, NYAP1, NYAP2, OCA2, OCIAD2, OLFM1, OLFM3, OMG, ONECUT2, OPTN, OSBPL10, OSBPL3, OSBPL5, OSBPL6, OSBPL8, OSGEP, OTUD1, OXCT1, P2RX5, P4HA1, PACC1, PACRG, PACS1, PACS2, PACSIN1, PAFAH1B3, PAK1, PAK3, PAK6, PALLD, PALM2AKAP2, PALMD, PANK1, PANX1, PAPOLA, PARD3, PARD3B, PAX6, PBX1, PCDH10, PCDH17, PCDH18, PCDH19, PCDH20, PCDH7, PCDH9, PCDHA4, PCDHB16, PCDHB2, PCDHB3, PCDHB4, PCDHGA8, PCDHGA9, PCDHGB6, PCED1A, PCGF3, PCGF5, PCLO, PCOLCE2, PCP4, PCSK1N, PCSK2, PCYOX1, PCYT1B, PDE1C, PDE8B, PDGFA, PDGFC, PDHA1, PDIK1L, PDK1, PDLIM3, PDLIM4, PDZD4, PDZD8, PDZRN3, PEA15, PEBP1, PEG10, PENK, PEPD, PEX16, PEX5L, PFKFB3, PGAP3, PGM2L1, PGP, PGPEP1, PGRMC1, PHACTR3, PHF20L1, PHF24, PHF3, PHGDH, PHKG1, PHLDB1, PI4K2B, PI4KA, PICK1, PID1, PIK3R1, PILRB, PINK1, PIP4K2B, PIP5K1C, PITPNB, PITPNM1, PITPNM3, PIWIL2, PJA1, PJA2, PKIA, PKP2, PLCB1, PLCB4, PLCD1, PLCL1, PLCXD2, PLCXD3, PLD3, PLEKHA1, PLEKHB2, PLEKHF2, PLEKHG1, PLEKHG4B, PLOD2, PLP1, PLPP4, PLPPR2, PLPPR3, PLPPR4, PLPPR5, PLS3, PLXNC1, PLXND1, PMEPA1, PNCK, PNMA2, PNMA8B, PNPO, PODXL2, POFUT3, POLD1, POLR2L, POLR3B, POMGNT2, POU3F1, POU3F2, POU3F3, POU5F2, PPARG, PPFIA3, PPFIA4, PPM1H, PPM1K, PPM1L, PPP1R13B, PPP1R14C, PPP1R15B, PPP1R17, PPP1R1A, PPP1R9B, PPP2R2B, PPP2R2C, PPP2R5D, PPP3CA, PPP3CB, PRDM10, PRDM8, PRDX5, PRICKLE2, PRKACB, PRKAG1, PRKCB, PRKCE, PRKCG, PRKCZ, PRKRA, PRR16, PRRC2C, PSD, PSD3, PTBP2, PTEN, PTGIS, PTGR1, PTK2B, PTN, PTPN5, PTPRD, PTPRN, PTPRN2, PTPRO, PTPRR, PTRHD1, PUS7L, PVR, QSER1, R3HDM1, RAB11FIP4, RAB15, RAB1B, RAB27B, RAB30, RAB3B, RAB3C, RAB3GAP1, RAB3GAP2, RAB3IP, RAB40C, RAD21, RAI14, RALGAPA2, RALYL, RANGAP1, RAP1GDS1, RAPGEF4, RAPGEF5, RAPGEF6, RARA, RARB, RASAL2, RASD1, RASD2, RASGEF1B, RASGRF1, RASGRP2, RASL11B, RAVER2, RBCK1, RBFOX1, RBFOX2, RBFOX3, RBM24, RBM41, RBMXL1, RCAN3, RCHY1, RCOR1, REEP1, REEP2, REEP5, REPS2, REST, REV3L, RFTN1, RGL1, RGMA, RGS17, RGS8, RHBDD1, RHOC, RHPN1, RIC3, RIIAD1, RIMBP2, RIMS1, RIMS3, RIMS4, RIN2, RIPOR2, RMC1, RMND1, RND3, RNF115, RNF150, RNF152, RNF182, RNF220, RNF7, RPGRIP1L, RPRM, RPRML, RRAGD, RRAS2, RSPH9, RSU1, RTN1, RTN3, RUFY3, RUNDC3B, RUNX1T1, RUSC1, RUSC2, RWDD1, S100PBP, SALL2, SAMD12, SAMD14, SAP18, SAP25, SAP30, SARAF, SAT1, SATB1, SATB2, SC5D, SCAMP1, SCAND3, SCARB1, SCARB2, SCG2, SCG3, SCG5, SCLT1, SCMH1, SCML2, SCN2A, SCN3A, SCN9A, SCNN1G, SCUBE1, SDC3, SDCBP, SDR9C7, SEC14L2, SEC61B, SEL1L3, SELENOI, SELENOM, SEMA3A, SEMA3C, SEMA3E, SEMA4D, SEMA7A, SEPTIN3, SERF2, SERPINE2, SERPINI1, SERTAD1, SESN2, SESN3, SETBP1, SETD7, SEZ6, SEZ6L2, SFI1, SFRP1, SGIP1, SGSM3, SH3BGRL, SH3BGRL2, SH3GLB1, SHANK1, SHANK2, SHD, SHISA7, SHISAL1, SHROOM2, SIAH3, SIPA1L1, SIPA1L2, SIRT2, SLC10A7, SLC16A7, SLC17A6, SLC1A4, SLC22A23, SLC23A2, SLC25A40, SLC25A53, SLC26A11, SLC27A3, SLC2A11, SLC30A1, SLC35D4, SLC35H1, SLC36A1, SLC39A11, SLC39A6, SLC43A2, SLC44A1, SLC44A5, SLC48A1, SLC4A10, SLC4A4, SLC4A7, SLC6A1, SLC6A15, SLC6A17, SLC75A1, SLC7A8, SLC8A1, SLC8A2, SLC9A6, SLC9A7, SLC9B2, SLCO3A1, SLIT1, SLIT2, SLITRK1, SLITRK2, SLITRK3, SLITRK4, SLITRK5, SLURP2, SMAD9, SMAP2, SMARCA2, SMDT1, SMIM13, SMOC1, SNAI2, SNAP25, SNAP91, SNCB, SND1, SNTG2, SNX10, SNX32, SNX7, SOBP, SOCS2, SOHLH2, SORCS1, SORCS2, SORCS3, SORL1, SORT1, SOWAHC, SOX5, SOX6, SOX9, SP4, SPAG7, SPARC, SPATA20, SPATA33, SPATC1L, SPIDR, SPIN3, SPINT2, SPNS2, SPOCK1, SPOCK2, SPON1, SPPL3, SPRY1, SPRYD3, SPRYD7, SPSB1, SPTB, SPTBN1, SPTBN4, SQLE, SQSTM1, SRD5A1, SREBF2, SRFBP1, SRI, SRPK2, SRSF12, SRSF3, SRSF8, SSBP2, SSBP4, SSTR2, ST18, ST3GAL5, ST6GAL2, ST6GALNAC5, STARD4, STK16, STK32A, STK32B, STK32C, STMN1, STMN3, STON1, STRBP, STT3B, STX7, STXBP2, STXBP3, STXBP5L, STXBP6, SUDS3, SULF2, SULT4A1, SUN1, SURF1, SUSD1, SV2A, SV2B, SVOP, SYBU, SYN1, SYN2, SYN3, SYNE1, SYNGAP1, SYNGR3, SYNJ1, SYNPO, SYP, SYT13, SYT14, SYT16, SYT4, SYT5, SYT7, SYT9, TAFA1, TAFA2, TAOK2, TAP1, TAS2R4, TBC1D14, TBC1D9, TBC1D9B, TBR1, TC2N, TCEAL2, TCEAL3, TCEAL4, TCEAL5, TCF4, TCTA, TECPR1, TEN1, TENM1, TENM3, TENM4, TFAP2D, TFAP2E, TFR2, TGDS, TGFBR1, THBS3, THOC7, TIMP2, TIPE1, TIPE3, TLCD3B, TLE2, TLE4, TLK1, TLK2, TM9SF4, TMCC1, TMEFF2, TMEM108, TMEM123, TMEM132A, TMEM132E, TMEM145, TMEM158, TMEM160, TMEM178B, TMEM179, TMEM18, TMEM196, TMEM200A, TMEM229B, TMEM232, TMEM268, TMEM35A, TMEM41B, TMEM47, TMEM59L, TMEM63B, TMEM65, TMEM74, TMEM97, TMOD1, TMTC4, TMX4, TNFRSF1A, TNKS2, TNNT1, TNPO1, TNR, TNRC6C, TOLLIP, TOMM70, TOX, TPD52, TPM1, TPM4, TPRG1L, TPST1, TRAK1, TRAM1L1, TRANK1, TRAPPC12, TRAPPC3, TRAPPC6B, TRERF1, TRIB2, TRIL, TRIM2, TRIM46, TRIM7, TRIM71, TRIM8, TRIOBP, TRIQK, TRPS1, TSHZ2, TSHZ3, TSNARE1, TSPAN13, TSPAN14, TSPAN18, TSPAN2, TSPAN33, TSPYL2, TSTD1, TTC14, TTC39B, TTC5, TTC9, TTC9B, TTLL11, TTLL7, TTYH2, TUBA1A, TUBA1C, TUBB2A, TUBB2B, TUBE1, TUNAR, TUSC3, TYRO3, UACA, UBAP2L, UBASH3B, UBE2QL1, UBL3, UBN2, UCHL1, UNC119, UNC13A, UQCR11, UQCRHL, UQCRQ, USP11, USP13, USP28, USP32, USP35, USP45, USP54, USP6NL, UTRN, UVRAG, VAMP2, VARS2, VASH2, VAT1L, VCAN, VGF, VIM, VLDLR, VOPP1, VPS13A, VPS28, VPS9D1, VRK1, VSTM2A, VSTM2L, VTI1B, VWA5A, VWA5B2, VWC2, WASF1, WASF3, WDR20, WDR37, WDR41, WFDC2, WIPF1, WNK3, WNT10B, WNT7A, WSB2, WWC2, WWOX, WWP1, XKR4, XPO1, YPEL4, YWHAB, YWHAG, YWHAH, YWHAZ, ZBTB16, ZBTB20, ZBTB38, ZBTB41, ZBTB47, ZBTB8A, ZCCHC12, ZCCHC14, ZCCHC9, ZDHHC13, ZDHHC2, ZDHHC21, ZDHHC8, ZDHHC9, ZEB1, ZEB2, ZFHX2, ZFHX3, ZFHX4, ZFP36L1, ZFR2, ZFTA, ZFYVE27, ZFYVE9, ZMIZ2, ZMYM4, ZMYND8, ZNF132, ZNF141, ZNF175, ZNF185, ZNF219, ZNF229, ZNF232, ZNF33B, ZNF428, ZNF454, ZNF483, ZNF488, ZNF536, ZNF544, ZNF558, ZNF575, ZNF585B, ZNF626, ZNF669, ZNF670, ZNF692, ZNF697, ZNF703, ZNF708, ZNF730, ZNF804A, ZNF836, ZNF880, ZNF891, ZNRF1, ZNRF2, ZPR1, ZRANB2, ZSWIM5, ZWILCH, ZYX

Column: 41467_2026_75751_MOESM3_ESM.xlsx-IP-Gene
Genes (509): AASS, ABCB9, ABHD6, ACTR3B, ACVR2A, ADCY1, ADCYAP1, ADGRB2, ADGRL2, ADGRV1, ADRA2A, AEN, AFAP1, AK5, AKAP13, AKAP7, ALDOC, AMER2, ANK2, ANKRD6, ANKS1B, ANO4, APBA2, APCDD1, APP, ARB2A, ARGLU1, ARHGAP23, ARHGAP42, ARHGEF26, ARID5B, ARNT2, ARRDC4, ATOSA, ATP2B2, ATP9A, AUTS2, BAX, BBC3, BCAM, BDH2, BHLHE22, BLCAP, BRINP3, BTBD3, C11orf87, C1orf21, C1orf216, C2orf66, CACNA1G, CACNG4, CADM1, CADPS, CALD1, CAMKV, CARMIL1, CARMIL3, CBFA2T2, CCDC50, CCNI, CD24, CDC42EP3, CDC42EP4, CDH11, CDH8, CDK14, CDK6, CDKN1A, CDO1, CDON, CDV3, CELSR1, CENPM, CHCHD2, CHD7, CHGA, CHLSN, CHRDL1, CHRNA4, CHRNB4, CLVS2, CMBL, CMTM3, CNN3, CNTNAP2, COL11A1, COL4A5, COL5A1, COL6A2, COL9A3, COX20, CPE, CPEB2, CPLX2, CRABP1, CRHR2, CRISPLD1, CSAD, CSDC2, CSRP2, CTXN1, CUX1, CXCR4, CYFIP2, CYYR1, DAP, DAPK1, DCC, DDB2, DDIT4, DENND2B, DGKB, DHRS3, DISP3, DKK3, DLGAP1, DLL3, DNER, DOCK1, DOCK9, DOK5, DPY19L1, DPYD, DRAXIN, DSEL, DST, DTNA, DTX4, DUSP10, DUSP4, E2F7, ECHDC2, EDA2R, EGLN3, EGR1, ELAVL2, ELMO1, ENO1, EOMES, EPB41L2, EPHA3, EPHB1, EPHB2, EPHB6, ETFB, EZH2, FABP7, FAM162A, FAM168A, FAT1, FAT4, FBLN2, FCGBP, FDXR, FEZF2, FGFR3, FHDC1, FIGN, FJX1, FLRT2, FN1, FNBP1, FRMD4B, FSTL1, FUS, FUT9, FZD1, GABRB2, GADD45A, GALNT17, GAS7, GEM, GFRA1, GJA1, GLCE, GLI2, GNAI1, GNG11, GPR39, GRIA1, GRIA2, GRIK2, GRIP2, H1-2, HDAC9, HELLS, HERPUD1, HIVEP2, HK2, HSPA4L, ID4, IER2, IER5L, IFI44L, IGFBP2, IGFBP5, IGSF3, IL33, ILDR2, INF2, INKA2, INSM1, IPO5, IQSEC1, ISLR2, ITGB8, ITM2C, JAG1, JAK2, KAT6B, KCNG1, KCNH1, KCNH8, KDM3A, KHDRBS3, KIAA1549L, KIF21A, KIF21B, KLF12, KLHDC8A, KLHL14, L1CAM, LAMP1, LBH, LEMD1, LENG8, LIG1, LIN7A, LINGO1, LIPG, LMO2, LMO3, LMO4, LMTK2, LRGUK, LRP8, LRRC17, LRRTM2, LTBP4, LY6G6C, LYPD6, MAGI2, MAMLD1, MAN1C1, MAPK10, MARCKS, MARK1, MASP1, MCM6, MCUB, MDGA1, MDM2, MEGF10, MEST, MFAP2, MGAT5, MIF, MLC1, MMP14, MPPED2, MTRFR, MTURN, MVB12B, MYCL, MYO16, MYT1, NAV2, NBL1, NCALD, NCAN, NDP, NDST3, NEGR1, NELL2, NEO1, NES, NEUROD1, NEUROD6, NEUROG1, NEUROG2, NFATC4, NFIX, NIN, NMT2, NNAT, NOTCH3, NPTX1, NPTX2, NPY, NR2F1, NR2F2, NRCAM, NRG1, NRN1, NRP1, NRP2, NRXN1, NSG2, NTN4, NTNG2, NUP93, NXPH4, OLFM2, OSBPL6, P4HA1, PAK1, PALM2AKAP2, PALS1, PAM, PARD3, PARD3B, PBX1, PCDH10, PCDH11X, PCDH18, PCDH7, PCDH9, PCDHA2, PCDHGA8, PCDHGB6, PCLAF, PDE1A, PDE1C, PDE2A, PDE3A, PDE4D, PDGFC, PDK1, PDPN, PEA15, PEG10, PENK, PFN2, PHKB, PHLDA1, PHLDA3, PHLDB2, PHPT1, PID1, PIK3R1, PKM, PLCH2, PLEKHA8, PLEKHF2, PLPP3, PLPPR4, PLPPR5, PMP2, PON2, PPFIBP2, PPP1R14C, PPP1R15B, PPP1R1A, PPP2R2B, PRAG1, PRDM8, PRDX1, PRKCA, PRKCE, PRKD3, PROM1, PTCHD4, PTN, PTPN13, PTPRD, PTPRK, PTPRN2, PTPRO, PTPRZ1, PTX3, PXYLP1, QKI, RAB31, RAB8B, RASD1, RASGRP1, RASL11B, RBFOX3, REC8, REST, RFTN1, RGS12, RGS16, RIC3, RND2, RRM2, RUNDC3A, RUNX1T1, SACS, SALL1, SALL2, SCARB2, SCD5, SCG2, SCRN1, SCRT2, SDC2, SELENBP1, SEMA3C, SEMA6B, SERF2, SESN3, SEZ6, SEZ6L, SEZ6L2, SGCG, SH3PXD2B, SH3RF1, SHTN1, SIPA1L1, SLA, SLC1A3, SLC30A1, SLC35B4, SLC35F1, SLC38A1, SLC44A2, SLC44A5, SLC4A4, SLC8A1, SLCO5A1, SLIT1, SLITRK1, SMARCA2, SMS, SNCAIP, SORBS2, SORCS3, SORL1, SOX1, SOX2, SOX6, SPARC, SPECC1, SPOCK1, SPSB4, SPTSSA, SRM, SSBP2, ST6GALNAC5, STK39, STON2, STXBP5, SUSD6, SVIL, SYT13, SYT4, SYT7, TAC3, TCEAL5, TCF12, TCF4, TENM3, TEX9, TFAP2C, TFDP2, TGFB3, TGIF2, TIMP2, TJP1, TLE1, TLE2, TLE4, TMEM108, TMEM132D, TMEM158, TMOD1, TMSB4X, TMT1A, TMTC4, TNFRSF10B, TNFRSF10D, TNFRSF19, TOX3, TP53BP2, TP53INP1, TRIL, TRIM22, TRIM5, TRIP6, TTYH2, TYMS, UBASH3B, UBE2QL1, UNC5D, VASH1, VAT1L, VCAN, VIM, VWA5A, WDR76, WIPF3, WSB1, WSCD1, XYLT1, YAP1, YPEL1, ZBTB20, ZDHHC22, ZFHX3, ZFP36L1, ZFPM2, ZMAT3, ZMYND8, ZNF175, ZNF229, ZNF558, ZNF608, ZSWIM5

Column: 41467_2026_75751_MOESM3_ESM.xlsx-oRG-Gene
Genes (1082): AAK1, ABAT, ABCA1, ABCA5, ABCD2, ABCG1, ABHD2, ABHD3, ACAD11, ACADL, ACAT2, ACKR3, ACSBG1, ACSL3, ACSL6, ACSS1, ACTB, ACTG1, ACTR3B, ACVR1B, ACVR2A, ADAM22, ADAM23, ADAMTS3, ADAMTS7, ADAR, ADCY1, ADCYAP1R1, ADD3, ADGRB3, ADGRG6, ADGRL2, ADGRL3, ADGRV1, ADHFE1, ADK, ADORA2B, AEN, AFF2, AGRN, AGTPBP1, AHCYL2, AHNAK, AIG1, AK5, AKAP6, AKAP7, AKR1C2, AKR1C3, ALCAM, ALDH5A1, ALDH9A1, AMER2, ANGPTL1, ANK3, ANKFN1, ANKRD33B, ANKRD6, ANKRD9, ANKS1B, ANOS1, ANTXR1, AP1S1, AP1S2, AP2A2, APBA2, APBB2, APC2, APCDD1, APLP1, APLP2, APOE, APP, AQP4, ARAP2, ARB2A, ARC, ARGLU1, ARHGAP35, ARHGEF1, ARHGEF10, ARHGEF26, ARHGEF6, ARL6IP1, ARNT2, ARPP21, ARRDC3, ARVCF, ASAH1, ASCC3, ASCL1, ASPNAT, ASTN1, ATAT1, ATP13A4, ATP1A1, ATP1A2, ATP1A3, ATP1B2, ATP2B4, ATP6V0A1, ATP6V1A, ATP9A, ATRN, AUTS2, B2M, B3GALNT1, B4GALNT1, B4GALNT4, BAALC, BAHCC1, BAIAP2, BAX, BBC3, BBS1, BCAM, BCL2, BEND4, BHLHE22, BIN1, BLACAT1, BLCAP, BMPR1A, BPNT2, BRINP3, BSCL2, BTBD17, BTBD8, BTG1, BTG2, C11orf87, C11orf96, C14orf132, C1QL2, C1QTNF1, C1orf198, C1orf21, C1orf216, C2orf66, C2orf72, C3orf70, C6orf118, CA12, CA2, CABIN1, CACNA1E, CACNG4, CADM1, CADM3, CADM4, CAMK2A, CAMK2N1, CAP2, CARMIL1, CC2D2A, CCDC85C, CCDC88A, CCN1, CCSER1, CD24, CD63, CD81, CD82, CDC42EP4, CDH11, CDH20, CDH23, CDH8, CDK14, CDK18, CDK6, CDKL2, CDKN1A, CDO1, CDON, CEBPB, CELSR1, CETN2, CHCHD2, CHDH, CHIC2, CHLSN, CHPF, CHST2, CHST3, CLASP2, CLCN4, CLCN6, CLDN10, CLIP2, CLMB, CLSTN1, CLU, CLVS2, CMBL, CMTM4, CNKSR2, CNMD, CNN3, CNRIP1, CNTN1, CNTNAP2, COL4A1, COL5A1, COL9A3, COTL1, COX20, CPE, CPEB2, CPNE2, CPNE4, CPQ, CRB2, CRH, CRHR2, CRMP1, CROT, CRYAB, CSF1, CSGALNACT1, CSMD2, CSPG5, CSRP1, CST3, CTBP2, CTNNA1, CTNNA2, CTSL, CTTNBP2NL, CTXN1, CX3CL1, CXCL12, CXCL14, CXCR4, CYFIP2, CYP51A1, CYYR1, DAB1, DAG1, DAPK1, DARS1, DCC, DCLK1, DDAH1, DDIT4, DDR1, DECR1, DENND11, DGKB, DHCR7, DHRS3, DIO2, DIP2A, DIP2B, DIXDC1, DLG2, DLGAP1, DMRT3, DMRTA2, DMWD, DNAAF9, DNAI1, DNAJA4, DNAJC1, DNAJC10, DNER, DNM1, DOCK1, DOCK3, DOCK4, DOCK9, DPCD, DPP6, DPYD, DRAM1, DRAXIN, DRP2, DSEL, DST, DTNA, DUSP4, DYNLT2B, E2F7, ECHDC2, EDA2R, EDNRB, EEF1A2, EEPD1, EFHC1, EFHD2, EFNB3, EGF, EGR3, EHBP1, EID3, ELAVL2, ELAVL4, ELFN1, ELMO1, ELOVL5, EMC10, ENHO, ENO1, ENO2, ENTREP1, EOMES, EPB41L4A, EPHA3, EPHA4, EPHB1, EPHB2, EPHX1, EPN1, ETFB, ETV1, F2R, F2RL1, F3, FABP7, FADS1, FADS2, FAIM2, FAM107A, FAM107B, FAM120AOS, FAM162A, FAM167A, FAM169A, FAM171A2, FAM171B, FAM181A, FAM181B, FAM199X, FAM47E, FAM53B, FASN, FAT3, FAT4, FBLN1, FBLN5, FBN2, FBXO22, FBXO30, FBXO32, FDPS, FDXR, FEZF1, FGF12, FGF13, FGFBP3, FGFR1, FGFR2, FGFR3, FIGN, FJX1, FLNA, FLNC, FLRT2, FNBP1, FNDC3B, FOXN2, FOXP4, FRMD3, FRMD4B, FRZB, FUT8, FZD6, GABRB1, GABRB2, GADD45A, GALNT17, GALNT2, GAP43, GARNL3, GAS1, GAS7, GCNT2, GDAP1, GDF15, GDPD2, GFAP, GJA1, GLI2, GLIPR2, GLUD1, GNAO1, GNB2, GNG12, GNG2, GNG3, GNG4, GOLGB1, GPC1, GPCPD1, GPHN, GPI, GPM6A, GPM6B, GPR173, GPR37L1, GPR39, GPRC5B, GPRIN1, GPX3, GRAMD1B, GRIA1, GRIA2, GRIK2, GRIK3, GRIP2, GRK5, GSN, GYS1, H1-2, HAP1, HAPLN1, HECTD2, HEPACAM, HES4, HES5, HEY1, HGD, HIVEP2, HK2, HKDC1, HM13, HMGCR, HMGCS1, HOPX, HPCAL1, HS6ST1, HS6ST2, HSD17B8, HSDL2, HSP90AA1, HSPA2, HSPA4L, HSPB6, HYDIN, ID4, IDS, IER2, IFI44, IFI44L, IFI6, IFT80, IGFBP2, IGFBP5, IGLON5, IGSF1, IGSF11, ILDR2, ILK, INA, INKA2, INPP1, INPP5D, INSM1, INSYN1, INTU, IPO5, IQGAP2, IQSEC1, IRAK1BP1, ITGA5, ITGA7, ITGB8, ITM2C, ITPK1, JADE1, JAG1, JAK2, JAKMIP2, JPH1, JPH4, KAT2B, KAZN, KCNA2, KCNC1, KCNC4, KCND3, KCNE4, KCNG1, KCNH1, KCNH7, KCNH8, KCNIP1, KCNK10, KCNMA1, KCNN3, KCNQ2, KDM3B, KHDRBS2, KHDRBS3, KIAA1549L, KIDINS220, KIF21A, KIF21B, KIF26A, KIF26B, KIF3A, KIF5A, KIF5C, KLF12, KLF7, KLHDC8A, KLHL14, KLHL2, KLHL5, KSR1, L1CAM, LAMA5, LAMP1, LASP1, LEMD1, LGALS3, LHPP, LHX2, LIMK2, LIN7A, LINGO1, LIX1, LMO2, LMO3, LOX, LPAR4, LPL, LPP, LRATD2, LRIG1, LRP1, LRP1B, LRP2, LRRC10B, LRRC17, LRRC49, LRRC7, LRRN1, LRRTM2, LRRTM3, LRRTM4, LSS, LUC7L3, MACIR, MAGED1, MAGED2, MAGEL2, MAN1A1, MAOB, MAP1A, MAP2, MAP2K6, MAP3K8, MAP4, MAP4K4, MAP6, MAPK1, MAPK10, MAPK11, MAPK4, MAPK8IP1, MAPRE2, MAPRE3, MARCHF1, MARCHF3, MARCHF6, MARCKS, MASP1, MAT2B, MB21D2, MCC, MCF2L, MCF2L2, MCUB, MDFI, MDM2, MED12L, MEF2C, MEGF8, MEST, MFAP2, MFGE8, MGAT4A, MGAT4C, MGAT5, MGAT5B, MGST1, MGST3, MLC1, MMAB, MMD2, MMP15, MN1, MOXD1, MPPED2, MSMO1, MT-CYB, MT-ND1, MT-ND2, MT-ND4L, MT3, MTARC2, MTHFD2, MTURN, MVB12B, MVD, MVK, MXD4, MXRA8, MYL6, MYO10, MYO5B, MYORG, NAALAD2, NACAD, NAP1L3, NAV3, NBEA, NCALD, NCAM1, NCAM2, NCAN, NCS1, NDN, NDRG1, NDRG4, NEBL, NECTIN1, NEFM, NEGR1, NEK6, NELL2, NEO1, NES, NEUROG1, NFIX, NHS, NIM1K, NIN, NIPAL3, NKAIN4, NLGN4X, NMNAT2, NNAT, NOG, NOL4, NPAS2, NPC2, NPDC1, NPEPL1, NPY, NQO1, NR2F1, NR2F2, NRBP2, NREP, NRP2, NRXN1, NRXN2, NRXN3, NSG2, NTNG1, NTNG2, NTRK2, NUAK1, NUP93, OBSL1, OCIAD2, OLFM1, OLFM2, OPCML, OSBPL6, OSGIN1, OTOF, PABPC1L, PACS2, PAFAH1B3, PAK3, PALM2AKAP2, PAM, PAQR6, PARD3B, PARP14, PBXIP1, PCDH1, PCDH10, PCDH11X, PCDH18, PCDH8, PCDH9, PCDHA12, PCDHA4, PCDHA6, PCDHAC1, PCDHB2, PCDHB3, PCDHGB6, PCLO, PCSK1N, PDE1C, PDE3A, PDE4A, PDE6B, PDGFC, PDGFD, PDGFRB, PDK1, PDLIM3, PDPN, PDZD4, PEAK1, PEG10, PFKP, PFN2, PHKB, PHKG1, PHLDA3, PHPT1, PID1, PIDD1, PIK3C2A, PIK3C2B, PIK3IP1, PIK3R1, PIK3R3, PITPNC1, PJA1, PKIG, PLAGL1, PLCH1, PLD3, PLD5, PLEC, PLEKHB1, PLEKHG5, PLEKHO1, PLK2, PLOD2, PLPP3, PLPPR4, PLSCR4, PLTP, PLXDC2, PLXNA2, PLXNB2, PLXND1, PMP2, PMVK, PNMA2, POLH, PON2, PPARGC1A, PPDPF, PPFIA2, PPM1K, PPM1L, PPP1R15B, PPP1R17, PPP1R1B, PPP2CB, PPP3CA, PRAG1, PREPL, PRKCA, PRKCB, PROM1, PRTFDC1, PSAP, PSD, PTCH1, PTCHD1, PTCHD4, PTEN, PTGDS, PTMS, PTN, PTPN14, PTPRD, PTPRF, PTPRM, PTPRN2, PTPRO, PTPRS, PTX3, PUS7, PXYLP1, QKI, RAB31, RAB8B, RABGAP1L, RALGAPA2, RAMP1, RAP2A, RARB, RARG, RASA3, RASGEF1C, RASGRP1, RASSF10, RBFOX2, RBPJ, REC8, REEP2, REEP3, RFTN1, RFX7, RGMA, RGS12, RGS3, RGS6, RHBDD2, RHBDL3, RHPN2, RIT2, RNF122, RNF152, RNF182, RNPC3, RO60, ROBO1, RORA, RRAGD, RRM2B, RSPH9, RTN3, RTN4R, RUFY3, RUNX1T1, RXRA, SACS, SALL2, SAMD12, SAMD5, SAMD8, SARAF, SC5D, SCAMP5, SCARB2, SCD, SCD5, SCG5, SCN1A, SCN3A, SCN4B, SCN9A, SCRIB, SCUBE1, SDC3, SDK1, SDK2, SEC11A, SEL1L3, SELENBP1, SELENOI, SELENOP, SELENOW, SEMA4B, SEMA5A, SEMA5B, SEMA6A, SEPTIN2, SEPTIN3, SEPTIN7, SERF2, SERINC1, SESN1, SEZ6L, SFMBT2, SFRP2, SGCE, SGIP1, SH3GL2, SH3GLB2, SH3RF1, SH3RF3, SHANK2, SHISA2, SHISA6, SHROOM2, SHTN1, SIAE, SIL1, SIPA1L1, SIPA1L2, SIRAL2, SLC10A4, SLC12A2, SLC15A2, SLC16A14, SLC1A3, SLC25A1, SLC25A48, SLC29A1, SLC35F1, SLC43A2, SLC44A2, SLC4A4, SLC6A1, SLC6A11, SLC8A1, SLIT1, SLITRK2, SLITRK5, SMARCD3, SMS, SNAP25, SNCA, SNCAIP, SNPH, SNRPE, SNTG2, SNX10, SOCS3, SORCS1, SORCS3, SORL1, SOX1, SOX2, SOX3, SOX6, SP8, SPAG9, SPARC, SPATA18, SPATS2L, SPECC1, SPINT2, SPOCK2, SPSB4, SPTBN1, SQLE, SREBF1, SREBF2, SRGAP3, SRXN1, SSBP2, SSX2IP, ST6GAL2, ST6GALNAC5, ST8SIA1, STARD4, STAT3, STC1, STK26, STK39, STMN2, STMN3, STMN4, STOM, STOX1, STXBP6, SUSD6, SVIL, SYP, SYT13, SYT17, SYT4, TACC2, TAFA1, TAFA2, TANC2, TARBP1, TBC1D9B, TBR1, TCEA3, TCEAL5, TCF4, TCTN1, TDRP, TENM3, TENM4, TEX9, TFPI, TFRC, TGFB3, THSD1, THSD4, TIGAR, TIMP2, TIMP3, TLE4, TLN2, TM7SF3, TMED7, TMEM108, TMEM132A, TMEM132D, TMEM145, TMEM158, TMEM163, TMEM178A, TMEM178B, TMEM184B, TMEM65, TMTC4, TMX4, TNC, TNFRSF10B, TNFRSF10D, TNFRSF25, TNFSF9, TNIK, TNIP1, TNRC6B, TNRC6C, TNS3, TP53BP1, TP53BP2, TP53INP1, TPM2, TPP1, TPST1, TRAK1, TRAM2, TRIL, TRIM22, TRIM9, TRMT112, TRPM4, TSC22D4, TSPAN11, TSPAN14, TSPAN18, TSPAN3, TSPAN6, TSPYL2, TTLL7, TTYH3, TUBA1C, TUSC3, TXNIP, TXNRD1, UBE2QL1, UBL3, UCHL1, UGP2, USP2, USP6NL, UTRN, VAMP2, VAT1L, VCAM1, VCAN, VCL, VEPH1, VIM, VLDLR, VOPP1, VPS13C, VPS37B, VPS41, VWA5A, WASF3, WDR41, WLS, WNK2, WNT11, WNT7A, WSB1, WSCD1, WWTR1, XPO1, XPR1, XYLT1, ZBTB25, ZC3H12C, ZCCHC24, ZDHHC13, ZDHHC9, ZFP36L2, ZHX2, ZMAT3, ZMIZ2, ZMYND8, ZNF229, ZNF385D, ZNF423, ZNF441, ZNF558, ZNF609, ZNF618, ZNF713
